Paper: PMC13660984
Gene lists read by software from the paper's tables and supplementary files (Rummagene). Names were converted to human gene symbols, whatever the organism studied; row order is not kept.

Column: ppat.1014675.s003.xlsx-Sheet1-Unnamed_0; ppat.1014675.s005.xlsx-Fig_1A-Unnamed_0
Genes (16): KCNA4 KCNA7 KCNC4 KCNE3 KCNE4 KCNG4 KCNH4 KCNJ10 KCNJ12 KCNJ15 KCNJ16 KCNK13 KCNK16 KCNMA1 KCNQ4 KCNV2
